Paper: PMC8731687
Gene lists read by software from the paper's tables and supplementary files (Rummagene). Names were converted to human gene symbols, whatever the organism studied; row order is not kept.

Column: jes-32-125.nxml--Unnamed_0
Caption: Control_C were differentiated by the insertion sequence of 10 bp for all markers (Fig. 3**Table 2**)  Size discrimination between Control_A and Control_C by LabChip24Control_AMeanCKMEPOFGF2FSTGH1IGF1MSTNPCK1PDK4PPARDVEGFZFAT
Genes (12): MSTN, PDK4, CKM, IGF1, FGF2, VEGFA, EPO, GH1, ZFAT, FST, PPARD, PCK1
